Gene lists read by software from the paper's tables and supplementary files (Rummagene). Names were converted to human gene symbols, whatever the organism studied; row order is not kept.

Genes (7): DUSP9, EGFR, FZD10, IRF2, ITGB8, NF1, YRDC
Column: v319.xml-Table_1-Target_of_Analysis

Paper: PMC10840925
